Gene lists read by software from the paper's tables and supplementary files (Rummagene). Names were converted to human gene symbols, whatever the organism studied; row order is not kept.

Genes (10): F3, F2, F8, F9, ATP5PF, F10, F11, F7, F5, F12
Column: pharmaceutics-15-00080.nxml--Runs
Caption: observed response values of 15 experimental runs, including triplicate center points, are shown in **Table 2**  Experimental runs and observed values of responses for BBDX1(mg)F1F2F3F4F5F6F7F8F9F10F11F12F13F14F15

Paper: PMC9867073
